Paper: PMC6006375
Source: Rummagene, which extracts columns of genes from supplementary tables. Genes are given as human symbols even where the study used another organism, and not in the table's order.

Column: 41419_2018_758_MOESM1_ESM.docx-0-mRNAs
Caption: by LINC00324, we performed RNA transcriptome sequencing to assess the gene expression profiles of SGC790**1**  Supplementary Table 1
Genes (15): GPRASP2, UGT1A3, ARNT2, TRPA1, CCL3, ZP4, KRT75, CCL3L3, CXCL8, MMP1, CSF3, CCL17, SERPINB7, SERPINB3, INHBA

Column: 41419_2018_758_MOESM1_ESM.docx-0-mRNAs_1
Caption: by LINC00324, we performed RNA transcriptome sequencing to assess the gene expression profiles of SGC790**1**  Supplementary Table 1
Genes (15): LY6D, FOXN1, SAPCD1, PLEKHA2, RFX7, CCDC121, PRKDC, SULT2B1, IFIT2, SACK1B, SYTL5, MDM2, USF3, CDH1, IFIT1

Column: 41419_2018_758_MOESM2_ESM.docx-0-mRNAs
Caption: In order to obtain the target genes regulated by LINC003**2**  Supplementary Table 2
Genes (8): FGFBP1, INPP5D, FGF21, FOXN1, INSL4, IFNL1, UTP20, SACK1B

Column: 41419_2018_758_MOESM2_ESM.docx-0-mRNAs_1
Caption: In order to obtain the target genes regulated by LINC003**2**  Supplementary Table 2
Genes (8): ACE, CXCL10, CRIP2, DOCK8, PTGS1, FGF18, KMT2A, PRKDC
